Paper: PMC5829089
Source: Rummagene, which extracts columns of genes from supplementary tables. Genes are given as human symbols even where the study used another organism, and not in the table's order.

Column: fphys-09-00132.nxml--Unnamed_0
Caption: Ldlr−/−.Leiden mice, which display phenotypical and histopathological characteristics of NASH patients (Liang et al., **2**)  Significantly modulated inflammation-related upstream regulators in HFD-fed Ldlr−/−.Leiden mice vs. chowUpstream regulatorTGFB1TNFIFNGTP53IL1BERBB2IL6IL13IL10RAIL4AHRNFKBIASP1STAT3CSF2IL2JUNSREBF2IKBKBSTAT1IFNB1CSF1CSF3CD44CEBPBTGM2IL1EGFIL5MYD88TLR4IL17AIKBKGIL3IGF1IL1ACREBBPSTAT4TLR3FOXO1TLR9FGF2HGFEGR1CCL5NFKB1SMAD3RELAATP7BCXCL12IL15JUNBSPDEFTNFSF12FGFR2TGFALIFIL1RNIL18IL21CCL2ERGCXCL3CXCL2Ccl2WNT3APLGTET2KLF4IL27CEBPDMIFTLR7SMAD1GLI1FOXA3
Genes (74): AHR, ATP7B, CCL2, CCL5, CD44, CEBPB, CEBPD, CREBBP, CSF1, CSF2, CSF3, CXCL12, CXCL2, CXCL3, EGF, EGR1, ERBB2, ERG, FGF2, FGFR2, FOXA3, FOXO1, GLI1, HGF, IFNB1, IFNG, IGF1, IKBKB, IKBKG, IL10RA, IL13, IL15, IL17A, IL18, IL1A, IL1B, IL1RN, IL2, IL21, IL27, IL3, IL4, IL5, IL6, JUN, JUNB, KLF4, LIF, MIF, MYD88, NFKB1, NFKBIA, PLG, RELA, SMAD1, SMAD3, SP1, SPDEF, SREBF2, STAT1, STAT3, STAT4, TET2, TGFA, TGFB1, TGM2, TLR3, TLR4, TLR7, TLR9, TNF, TNFSF12, TP53, WNT3A
